Paper: PMC4828819
Source: Rummagene, which extracts columns of genes from supplementary tables. Genes are given as human symbols even where the study used another organism, and not in the table's order.

Column: 12885_2016_Article_2297.nxml--Gene
Caption: Thirteen gene mutations of the targeted genes were identified in both cell lines (Table **1**)  Gene mutation status of OCUP-A1 and OCUP-A2ERBB4ALKPIK3CAFGFR3PDGFRAKDRAPCCSF1RRETKRASFLT3TP53g. 7579472 G > C (92.3 %)STK11
Genes (13): ALK, APC, CSF1R, ERBB4, FGFR3, FLT3, KDR, KRAS, PDGFRA, PIK3CA, RET, STK11, TP53
